Paper: PMC12576925
Source: Rummagene, which extracts columns of genes from supplementary tables. Genes are given as human symbols even where the study used another organism, and not in the table's order.

Column: PMIC-25--s002.xlsx-TableS6-Unnamed_2
Genes (1326): A1BG, A2M, A2ML1, AASDHPPT, ABHD14B, ABI1, ABRACL, ACAA1, ACAA2, ACADVL, ACAP1, ACAT2, ACLY, ACO1, ACO2, ACOX1, ACP3, ACSL1, ACSL3, ACTB, ACTBL2, ACTC1, ACTG1, ACTN1, ACTN4, ACTR1A, ACTR2, ACTR3, ADAM10, ADH7, ADK, ADRM1, ADSL, AFDN, AFM, AGRN, AGT, AHCY, AHNAK, AHSG, AIMP1, AK1, AK2, AK3, AKR1A1, AKR1B10, AKR1C1, ALAD, ALB, ALDH2, ALDH3A1, ALDH9A1, ALDOA, ALDOC, ALG5, ALOX12, ALOX12B, ALOX5, ALYREF, AMBP, AMPD3, AMY1B, ANG, ANKRD35, ANKRD44, ANP32A, ANP32B, ANP32E, ANXA1, ANXA11, ANXA2, ANXA3, ANXA4, ANXA5, ANXA6, ANXA7, ANXA8, ANXA9, AP2B1, APCS, APEH, APEX1, API5, APMAP, APOA1, APOA2, APOA4, APOB, APOD, APOE, APOH, APP, APPL1, APRT, ARCN1, ARF3, ARF5, ARG1, ARHGAP1, ARHGAP25, ARHGDIA, ARHGDIB, ARHGEF1, ARHGEF6, ARL8B, ARPC1A, ARPC1B, ARPC2, ARPC3, ARPC4, ARPC5, ATAD3A, ATIC, ATOX1, ATP2A3, ATP5F1A, ATP5F1B, ATP5PD, ATP5PO, ATP6AP2, ATP6V1A, ATP6V1B2, ATP6V1D, ATP6V1G1, ATP6V1H, AZGP1, AZU1, B2M, BAIAP2, BANF1, BASP1, BCAP29, BCAP31, BCLAF1, BICDL2, BKGD, BLMH, BLVRA, BLVRB, BMX, BPI, BPIFA2, BPIFB1, BPIFB2, BRK1, BST1, BTF3, C1QB, C1QBP, C1QC, C1R, C1orf116, C3, C4A, C4BPA, C5, C6orf58, C7, C8A, C8B, C8G, C9, CA1, CA2, CA6, CALD1, CALM1, CALML3, CALML5, CALR, CALU, CAMP, CAND1, CANX, CAP1, CAPG, CAPN1, CAPNS1, CAPZA1, CAPZA2, CAPZB, CARHSP1, CARS1, CASP14, CAST, CAT, CBR1, CBR3, CCL28, CCT2, CCT3, CCT4, CCT5, CCT6A, CCT7, CCT8, CD14, CD177, CD44, CD59, CD5L, CD9, CDA, CDC37, CDC42, CDH1, CDSN, CEACAM1, CEACAM6, CEACAM8, CES2, CFB, CFH, CFHR1, CFI, CFL1, CFP, CHAD, CHD4, CHI3L1, CHMP6, CHP1, CKAP4, CKB, CKMT1B, CLCA4, CLIC1, CLIC3, CLINT1, CLIP1, CLTC, CLU, CMPK1, CNBP, CNDP2, CNN2, CNOT12, CNPY3, COASY, COL1A1, COL1A2, COL6A2, COMMD8, COMT, COPA, COPB1, COPG1, CORO1A, CORO1C, COTL1, COX5A, COX5B, COX6A1, COX6B1, COX7A2, CP, CPA4, CPNE1, CPNE3, CPOX, CPPED1, CPSF6, CRABP2, CRIP1, CRISP3, CRKL, CRLF3, CRNN, CRYAA, CRYAB, CRYBG1, CSN1S1, CSN2, CSN3, CSNK2A2, CSRP1, CST1, CST2, CST3, CST4, CST5, CSTA, CSTB, CTBS, CTNNA1, CTNNA2, CTNND1, CTPS1, CTSB, CTSC, CTSD, CTSG, CTTN, CUL3, CUL4B, CXCL5, CYB5R3, CYBA, CYBB, CYC1, CYCS, CYFIP1, CYP4F2, CYRIB, DAZAP1, DBI, DBNL, DBT, DCD, DCTN1, DCTN2, DDTL, DDX17, DDX18, DDX19B, DDX39B, DDX3X, DDX5, DECR1, DEFA3, DEFA4, DEFB1, DEFB4B, DEK, DIAPH1, DKC1, DLD, DLG1, DMBT1, DMKN, DNAJA1, DNAJB1, DNAJC19, DNAJC3, DNM2, DOC2A, DOCK2, DPP3, DSC1, DSC2, DSC3, DSG1, DSG3, DSP, DSTN, DTYMK, DUSP14, DYNC1H1, DYNC1I2, DYNLL1, DYNLRB1, DYNLT1, DYNLT3, DYSF, EBP, ECH1, ECHS1, ECM1, EEA1, EEF1A1, EEF1B2, EEF1D, EEF1G, EEF2, EFHD2, EHD1, EIF2S3, EIF3A, EIF3CL, EIF3E, EIF3H, EIF3I, EIF3M, EIF4A1, EIF4B, EIF4EBP2, EIF4G2, EIF5, EIF5A, EIF6, ELANE, ELOB, ELOVL1, EMD, ENDOU, ENO1, ENO3, EPHX1, EPPK1, EPRS1, EPS8L1, ERH, ERO1A, ERP29, ERP44, ESD, ETFA, EVPL, EXOC8, EZR, F12, F2, FABP5, FAM25A, FAM3D, FASN, FBL, FCGBP, FCGR3B, FCN1, FDCSP, FDXR, FERMT3, FGA, FGB, FGFBP1, FGG, FH, FKBP15, FKBP1A, FKBP3, FKBP4, FLG, FLG2, FLII, FLNA, FLNB, FLOT1, FLOT2, FMNL1, FMOD, FN1, FTH1, FTL, FUBP1, G6PD, GAK, GALNT1, GALNT3, GAN, GANAB, GAPDH, GBE1, GBF1, GBP1, GBP6, GC, GCA, GDI1, GDI2, GDPD3, GET3, GGH, GLO1, GLRX, GLTP, GLUD1, GLUL, GLYR1, GM2A, GMPPA, GNAI2, GNAI3, GNB1, GNB2, GOT1, GOT2, GPD2, GPI, GRB2, GRK4, GRN, GSDMA, GSN, GSR, GSTK1, GSTM1, GSTO1, GSTP1, GSTZ1, GYS1, H1-0, H1-10, H1-2, H1-3, H1-4, H1-5, H2AC20, H2AC21, H2AC6, H2AZ1, H2BC18, H3-4, H3-7, H4C16, HACL2, HADHA, HADHB, HAL, HARS1, HBA2, HBB, HBD, HCLS1, HDDC2, HDGF, HEBP2, HEXB, HFE, HIBCH, HINT1, HIP1R, HK1, HK2, HK3, HLA-B, HLA-F, HMGA1, HMGB1, HMGB2, HMGB3, HMGN1, HMGN2, HMGN3, HMOX1, HMOX2, HNRNPA1, HNRNPA2B1, HNRNPA3, HNRNPAB, HNRNPC, HNRNPD, HNRNPDL, HNRNPF, HNRNPH1, HNRNPH2, HNRNPH3, HNRNPK, HNRNPL, HNRNPM, HNRNPR, HNRNPU, HNRNPUL1, HP, HP1BP3, HPR, HPX, HRG, HRNR, HSD17B12, HSD17B4, HSDL2, HSP90AA1, HSP90AB1, HSP90B1, HSPA1A, HSPA1L, HSPA2, HSPA4, HSPA5, HSPA8, HSPA9, HSPB1, HSPD1, HSPE1, HSPH1, HTN1, HTRA1, HYOU1, IARS2, ICAM1, IDH1, IDH2, IDH3A, IDH3G, IFI16, IFI30, IGLL5, IL1RN, IL36A, IL36G, ILF2, ILF3, IMPA1, IMPDH1, IMPDH2, IQGAP1, ISCU, IST1, ITGAM, ITGB1, ITGB2, ITGB4, ITIH1, ITIH2, ITIH4, IVL, JCHAIN, JUP, KARS1, KCNAB2, KHDRBS1, KIF5B, KLK1, KLK10, KLK11, KLK12, KLK13, KLK7, KLKB1, KNG1, KPLCE, KPNB1, KPRP, KRT1, KRT10, KRT12, KRT13, KRT14, KRT15, KRT16, KRT17, KRT19, KRT2, KRT23, KRT24, KRT3, KRT35, KRT36, KRT4, KRT5, KRT6A, KRT6B, KRT6C, KRT7, KRT72, KRT73, KRT74, KRT75, KRT76, KRT77, KRT78, KRT79, KRT8, KRT80, KRT84, KRT85, KRT9, KRTDAP, KTN1, LAD1, LALBA, LAMA3, LAMB3, LAMC2, LAMP2, LAMTOR1, LAP3, LASP1, LBR, LCE1C, LCE2B, LCN1, LCN2, LCP1, LDHA, LGALS1, LGALS3, LGALS3BP, LGALS7B, LGALSL, LMAN1, LMNA, LMNB1, LMNB2, LMO7, LOC100653049, LPCAT2, LPO, LRG1, LRPPRC, LRRC47, LRRC59, LSP1, LTA4H, LTF, LUC7L2, LUM, LY6D, LY6G6C, LYPD3, LYZ, MAB21L4, MACROH2A1, MAN2B1, MAP2K1, MAP2K2, MAP2K3, MAP4, MAPK1, MAPK1IP1L, MAPKAPK2, MAPKAPK3, MAPRE1, MAPRE2, MARCKS, MCAT, MCU, MDH1, MDH2, MEMO1, MGAM, MGP, MICAL1, MIDEAS, MIF, MMP8, MMP9, MNDA, MOGS, MPO, MRPL53, MSN, MT-CO2, MTA2, MTAP, MTCH2, MTPN, MUC21, MUC5B, MUC7, MVP, MX1, MYH10, MYH14, MYH9, MYL12B, MYL6, MYO18A, MYO1F, NACA, NAGK, NAMPT, NAP1L1, NAPA, NAPRT, NARS1, NCCRP1, NCF2, NCF4, NDRG1, NDRG2, NDUFA12, NDUFA5, NDUFA8, NDUFB9, NDUFS6, NDUFS8, NEDD8, NFKB1, NHERF1, NIBAN1, NIBAN2, NME1, NME2, NONO, NPC2, NPEPPS, NPM1, NQO2, NSF, NSFL1C, NT5C2, NT5C3A, NUCB1, NUCB2, NUCLEOLIN, NUDT21, NUMA1, OLA1, OLFM4, OLR1, OPA1, ORM1, ORM2, OSTF1, OTUB1, OXCT1, P4HA1, P4HB, PA2G4, PABPC1, PACSIN2, PADI2, PADI4, PAFAH1B1, PAFAH1B2, PAICS, PAK2, PALLD, PARD3, PARK7, PARP4, PCBP1, PCMT1, PDAP1, PDCD2L, PDCD6, PDCD6IP, PDGFC, PDIA3, PDIA4, PDIA6, PDLIM1, PDLIM2, PDXK, PEBP1, PEPD, PFAS, PFKP, PFN1, PGAM1, PGD, PGK1, PGLS, PGLYRP1, PGLYRP2, PGM1, PGM2, PHACTR2, PHB1, PHB2, PHF3, PI3, PICALM, PIGR, PIP, PIP4K2C, PITPNA, PITPNB, PITRM1, PKM, PKP1, PKP2, PKP3, PLA2G2A, PLA2G4B, PLBD1, PLD1, PLEC, PLG, PLIN3, PLPBP, PLS3, PML, PNP, POF1B, PON1, POTEF, PPA1, PPIA, PPIB, PPL, PPM1B, PPP1CA, PPP2CB, PPP2R1A, PPP2R2A, PPP2R5A, PRB3, PRCP, PRDX1, PRDX2, PRDX3, PRDX4, PRDX5, PRDX6, PRELP, PREP, PRH2, PRKACA, PRKAR1A, PRKCSH, PRKDC, PROS1, PRPF19, PRPF4, PRR27, PRR4, PRSS8, PRTN3, PRXL2A, PSAP, PSAPL1, PSMA1, PSMA2, PSMA5, PSMA6, PSMA7, PSMB1, PSMB2, PSMB3, PSMB5, PSMB7, PSMB8, PSMB9, PSMC1, PSMC2, PSMC3, PSMC4, PSMC5, PSMC6, PSMD11, PSMD2, PSMD3, PSMD5, PSMD6, PSMD7, PSME1, PSME2, PSMF1, PSPC1, PSTPIP2, PTBP1, PTBP3, PTGES3, PTGR1, PTMA, PTMS, PTPN6, PTPRC, PTX3, PUM2, PYCARD, PYGB, PYGL, QARS1, QPCT, QSOX1, RAB10, RAB11A, RAB14, RAB1B, RAB21, RAB2A, RAB31, RAB5B, RAB6A, RAB7A, RAB8A, RAC2, RACK1, RALA, RALB, RALY, RAN, RANBP1, RAP1A, RAP1B, RAP1GDS1, RARS1, RASGRP2, RBBP7, RBMX, RCC2, RDX, RELA, RETN, RGS19, RHCG, RHOA, RHOG, RHOT2, RNASE2, RNASE3, RNASE4, RNASE7, RNASET2, RNH1, RNPEP, ROCK1, RP2, RPL10, RPL10A, RPL11, RPL12, RPL13, RPL13A, RPL15, RPL17, RPL18, RPL19, RPL21, RPL22, RPL23, RPL23A, RPL24, RPL26, RPL27, RPL27A, RPL28, RPL3, RPL30, RPL31, RPL32, RPL35, RPL36, RPL38, RPL4, RPL5, RPL6, RPL7, RPL7A, RPL8, RPLP0, RPLP1, RPLP2, RPN1, RPRD1B, RPS10, RPS11, RPS12, RPS13, RPS14, RPS15, RPS15A, RPS17, RPS18, RPS19, RPS2, RPS20, RPS21, RPS24, RPS25, RPS26, RPS27, RPS27A, RPS3, RPS3A, RPS4X, RPS5, RPS6, RPS6KA1, RPS7, RPS8, RPS9, RPSA, RPTN, RTCB, RTN3, RTRAF, S100A10, S100A11, S100A12, S100A13, S100A14, S100A16, S100A2, S100A4, S100A6, S100A7, S100A8, S100A9, S100P, SACK1H, SAMHD1, SARS1, SBSN, SCAMP2, SCEL, SCFD1, SCGB3A1, SCP2, SDCBP, SDHA, SDR16C5, SDR9C7, SEC22B, SEC23A, SEC24A, SEC24B, SEC24C, SEC31A, SEC61A1, SEC61B, SEC62, SEPTIN2, SEPTIN7, SEPTIN8, SEPTIN9, SERBP1, SERPINA1, SERPINA12, SERPINA3, SERPINB1, SERPINB10, SERPINB12, SERPINB13, SERPINB2, SERPINB3, SERPINB4, SERPINB5, SERPINB6, SERPINB8, SERPINC1, SERPIND1, SERPINF2, SERPING1, SET, SETX, SF1, SF3A1, SF3B2, SF3B5, SFN, SFPQ, SFRP1, SH3BGRL, SH3BGRL2, SH3BGRL3, SHBG, SIRPA, SLC11A2, SLC25A11, SLC25A3, SLC25A5, SLC2A3, SLC4A1, SLK, SLPI, SLURP1, SMARCA5, SMR3B, SNAP23, SNRNP200, SNRNP70, SNRPA, SNRPB, SNRPD2, SNRPD3, SOD1, SOD2, SOD3, SORD, SOWAHC, SPARCL1, SPCS2, SPINK5, SPINK7, SPRR1A, SPRR1B, SPRR2A, SPRR2D, SPRR2F, SPRR3, SPTA1, SPTAN1, SPTBN1, SPTBN2, SQOR, SQSTM1, SRI, SRSF1, SRSF4, SRSF7, SRSF9, SSB, SSBP1, SSR4, STAT1, STAT5A, STIP1, STK24, STK4, STMN1, STOM, STRN, STXBP2, SULT2B1, SUN2, SYK, SYNE2, TACC2, TACSTD2, TAF15, TAGLN2, TALDO1, TAP2, TAPBP, TBC1D4, TBCA, TBL2, TCEAL3, TCIRG1, TCN1, TCP1, TECR, TF, TFF3, TGM1, TGM3, TGM5, THBS1, TIAL1, TIMP1, TIMP2, TIPE2, TIPRL, TJP1, TKT, TLN1, TM9SF3, TMED10, TMEM43, TMOD3, TMPRSS11B, TMPRSS11D, TMPRSS11E, TMSB10, TMSB4X, TMSB4Y, TMX1, TNFRSF10C, TOLLIP, TOM1, TP53I3, TPI1, TPM1, TPM2, TPM3, TPM4, TPP1, TPP2, TPPP3, TPR, TPSB2, TPSG1, TPT1, TRIM16, TRIM21, TRIM25, TRIM29, TRIP10, TSG101, TSN, TTLL12, TTR, TUBA1A, TUBA4A, TUBAL3, TUBB, TUBB2A, TUBB3, TUBB4A, TUBB4B, TUBB6, TUFM, TWF1, TWF2, TXN, TXNDC12, TXNDC17, TYMP, UACA, UBA1, UBA6, UBE2L3, UBE2N, UBE2V1, UCHL3, UGGT1, UGP2, UNC13D, UQCRC1, UQCRC2, UQCRH, USP15, USP5, USP7, USP9Y, VAMP8, VAPA, VAPB, VASP, VAT1, VAV1, VCL, VCP, VCPIP1, VDAC1, VDAC2, VDAC3, VIM, VNN2, VPS25, VPS33B, VPS35, VPS45, VPS4A, VPS4B, VSIG10L, VTN, VWA5A, WARS1, WBP11, WDR1, WFDC2, XPO1, XRCC5, XRCC6, XRN2, YARS1, YBX1, YBX3, YOD1, YWHAB, YWHAE, YWHAG, YWHAH, YWHAQ, YWHAZ, ZC3HAV1, ZG16B, ZMPSTE24, ZNF185, ZYX

Column: PMIC-25--s002.xlsx-TableS8-Unnamed_2
Genes (1328): A1BG, A2M, A2ML1, ABHD14B, ABI1, ABLIM1, ABRAXAS2, ACAA1, ACAA2, ACADVL, ACAT1, ACAT2, ACBD3, ACLY, ACO2, ACP1, ACSL1, ACTB, ACTBL2, ACTC1, ACTG1, ACTN1, ACTN4, ACTR1B, ACTR2, ACTR3, ADH7, ADIRF, ADK, ADPRS, ADRM1, ADSS2, AFDN, AGL, AHCY, AHNAK, AHNAK2, AHSG, AIMP1, AIMP2, AK1, AK2, AK4, AKR1A1, AKR1B10, AKR1C1, AKR7A2, ALAD, ALB, ALDH1A1, ALDH2, ALDH3A1, ALDH3A2, ALDH3B1, ALDH4A1, ALDH7A1, ALDH9A1, ALDOA, ALOX12, ALYREF, AMBP, AMY1B, ANG, ANK1, ANKRD22, ANP32A, ANP32E, ANXA1, ANXA11, ANXA2, ANXA3, ANXA4, ANXA5, ANXA6, ANXA7, ANXA8, AP1B1, APBB1IP, APEH, APMAP, APOA1, APOA2, APOA4, APOB, APOBR, APOD, APOH, APOM, APRT, ARCN1, ARF3, ARF4, ARF6, ARG1, ARHGAP1, ARHGDIA, ARHGDIB, ARHGEF10L, ARL3, ARL6IP5, ARL8B, ARPC1A, ARPC1B, ARPC2, ARPC3, ARPC4, ARPC5, ARPC5L, ARSA, ASAH1, ASPRV1, ATG3, ATIC, ATOX1, ATP2A2, ATP5F1A, ATP5F1B, ATP5F1C, ATP5F1D, ATP5F1E, ATP5ME, ATP5PB, ATP5PD, ATP5PO, ATP6V0D1, ATP6V1A, ATP6V1B2, ATP6V1E1, ATP6V1G1, ATP6V1H, AZGP1, AZU1, B2M, B4GALT5, BAG3, BAIAP2, BANF1, BASP1, BAX, BCAP31, BCR, BICDL2, BKGD, BLMH, BLVRA, BLVRB, BPGM, BPI, BPIFA2, BPIFB1, BPIFB2, BRK1, BROX, BST1, BTF3, C10orf67, C1QC, C1orf116, C3, C4A, C4BPA, C5orf46, C6orf132, C6orf58, C9, CA1, CA2, CA6, CALM1, CALML3, CALML5, CALR, CALU, CAMP, CAND1, CANX, CAP1, CAPG, CAPN1, CAPN2, CAPNS1, CAPNS2, CAPZA1, CAPZA2, CAPZB, CARHSP1, CASP1, CASP14, CAST, CAT, CBR1, CBR3, CCL28, CCT2, CCT3, CCT4, CCT5, CCT6A, CCT7, CCT8, CD14, CD177, CD2AP, CD44, CD55, CD59, CD9, CDA, CDC37, CDC42, CDH1, CEACAM1, CEACAM5, CEACAM8, CEPT1, CES1, CES2, CFB, CFH, CFL1, CFP, CGREF1, CHAD, CHCHD3, CHI3L1, CHMP4B, CKAP4, CKMT1B, CLC, CLCA4, CLIC1, CLIC3, CLIP1, CLTB, CLTC, CLU, CMAS, CMPK1, CNDP2, CNN2, CNN3, CNOT12, COASY, COL6A2, COMT, COPA, COPB1, COPG2, COPS7A, COPS8, COPZ1, CORO1A, CORO1B, CORO1C, CORO7, COX4I1, COX5A, COX5B, COX6B1, COX6C, COX7A2, COXFA4L3, CP, CPA4, CPE, CPNE1, CPNE3, CPPED1, CRABP2, CRIP1, CRIP2, CRISP3, CRKL, CRNN, CRYAB, CRYBG1, CRYZ, CS, CSE1L, CSK, CSN1S1, CSNK1A1, CSNK2B, CSRP1, CST1, CST2, CST3, CST4, CST5, CSTA, CSTB, CTBS, CTNNA1, CTNNA2, CTNNB1, CTNND1, CTSB, CTSC, CTSD, CTSG, CTSL, CTSZ, CTTN, CUTA, CXCL5, CYB5A, CYBA, CYBB, CYC1, CYCS, CYFIP1, CYRIA, CYSRT1, DARS1, DBI, DBNL, DCTN1, DCTN2, DDAH2, DDI2, DDOST, DDT, DDX1, DDX17, DDX39A, DDX3X, DECR1, DEFA1B, DEFA4, DEFB103B, DEK, DERA, DHRS1, DHX9, DIAPH1, DLD, DLST, DMBT1, DNAH9, DNAJA1, DNAJA2, DNAJB1, DNAJB11, DNER, DNM2, DPP3, DSC1, DSC2, DSC3, DSG1, DSG3, DSP, DSTN, DYNC1H1, DYNC1LI1, DYNC1LI2, DYNLL1, DYNLRB1, EBP, ECH1, ECHS1, ECM1, EDC4, EDF1, EEA1, EEF1A1, EEF1B2, EEF1D, EEF1E1, EEF1G, EEF2, EFHD2, EHD1, EIF1AY, EIF2S1, EIF2S2, EIF2S3, EIF3A, EIF3B, EIF3CL, EIF3E, EIF3I, EIF3J, EIF3L, EIF3M, EIF4A1, EIF4E, EIF4G1, EIF4H, EIF5, EIF5A, EIF6, ELANE, ELAVL1, ELOB, EML2, ENDOU, ENO1, ENSA, EPB41, EPRS1, EPS8L1, EPS8L2, ERH, ERLIN1, ERO1A, ERP29, ERP44, ESD, ESYT1, ETF1, ETFA, ETFB, ETHE1, EVI2B, EVPL, EWSR1, EZR, F11R, F2, FABP5, FAM114A1, FAM162A, FAM25A, FAM3B, FAM3D, FARSA, FARSB, FASN, FAU, FCGBP, FCGR3B, FCN1, FDPS, FERMT3, FGA, FGB, FGG, FH, FKBP1A, FKBP2, FKBP3, FKBP4, FLG, FLG2, FLII, FLNA, FLNB, FLOT1, FLOT2, FMOD, FN1, FOLR1, FUBP1, G6PD, GALK1, GALNT1, GANAB, GAPDH, GARS1, GBE1, GBP2, GBP6, GC, GCA, GCLC, GDI1, GDI2, GDPD3, GET3, GFUS, GGCT, GIPC1, GLG1, GLIPR2, GLO1, GLOD4, GLRX, GLRX3, GLTP, GLUD1, GLUL, GM2A, GMFG, GMPPB, GNAI2, GNAI3, GNB1, GNB2, GNG12, GOLM1, GORASP2, GOT1, GOT2, GPI, GRB2, GRHPR, GRK2, GRN, GSDMA, GSN, GSR, GSS, GSTK1, GSTO1, GSTP1, GYG1, H1-0, H1-10, H1-2, H1-3, H1-4, H1-5, H2AC20, H2AC21, H2AC8, H2AZ1, H2BC11, H2BC12, H3-7, H3C12, H4C16, HACL2, HADH, HADHA, HADHB, HARS1, HBA2, HBB, HBD, HBG1, HDGF, HDLBP, HEBP2, HIBCH, HIGD1A, HINT1, HK1, HK3, HLA-A, HLA-C, HMGA1, HMGB1, HMGB2, HMGN1, HMGN2, HMGN4, HMOX1, HMOX2, HNRNPA1, HNRNPA2B1, HNRNPA3, HNRNPAB, HNRNPC, HNRNPD, HNRNPH1, HNRNPH2, HNRNPH3, HNRNPK, HNRNPL, HNRNPM, HNRNPU, HOPX, HP, HP1BP3, HPX, HRG, HRNR, HSD17B10, HSD17B4, HSP90AA1, HSP90AB1, HSP90B1, HSPA1A, HSPA1L, HSPA2, HSPA4, HSPA4L, HSPA5, HSPA8, HSPA9, HSPB1, HSPB8, HSPD1, HSPE1, HTN1, HTRA1, HUWE1, HYOU1, IARS1, ICAM3, IDE, IDH1, IDH2, IDI1, IGF2R, IGLL5, IL18, IL1RN, IL36A, IL36G, IL36RN, ILF2, ILF3, IMPA1, IMPDH2, IQGAP1, IST1, ITGAM, ITGB2, ITIH2, IVL, JCHAIN, JPT1, JUP, KGD4, KIF5B, KLK1, KLK10, KLK11, KLK13, KLK14, KLK6, KLK7, KLK8, KNG1, KPNB1, KPRP, KRAS, KRT1, KRT10, KRT13, KRT14, KRT15, KRT16, KRT17, KRT19, KRT2, KRT23, KRT3, KRT31, KRT36, KRT4, KRT5, KRT6A, KRT6B, KRT6C, KRT72, KRT73, KRT75, KRT76, KRT77, KRT78, KRT8, KRT80, KRT84, KRT9, KRTAP13-2, LACRT, LAD1, LAMP1, LAMP2, LAMTOR1, LAMTOR4, LAMTOR5, LANCL1, LAP3, LARS1, LASP1, LBR, LCN1, LCN2, LCP1, LDHA, LDHB, LETM1, LGALS1, LGALS3, LGALS3BP, LGALS7B, LGALSL, LMAN1, LMAN2, LMNA, LMNB1, LMNB2, LMO7, LPO, LRG1, LRRC26, LRRC47, LRRC59, LRRFIP1, LSM3, LSP1, LTA4H, LTF, LXN, LY6D, LY6G6C, LYPD2, LYPD3, LYPLA1, LYPLA2, LYZ, MAB21L4, MACROD1, MACROH2A1, MACROH2A2, MAL2, MANF, MANSC1, MAP4, MAPK1, MAPK13, MAPK1IP1L, MAPK3, MAPRE1, MARCKS, MAT2B, MBNL1, MDH1, MDH2, MDK, MEMO1, MGAM, MGLL, MGP, MIF, MMP8, MMP9, MNDA, MOGS, MPO, MPP7, MPST, MRPL12, MSLN, MSN, MT-CO2, MTCH2, MTHFD1, MTPN, MUC1, MUC19, MUC21, MUC5B, MUC7, MVK, MVP, MX1, MYDGF, MYH14, MYH9, MYL12B, MYL6, MYO18A, MYO1C, MYO1E, MYO1F, MYO6, NACA, NAGK, NAMPT, NANS, NAP1L4, NAPA, NAPRT, NARS1, NAXE, NCCRP1, NCF2, NCF4, NDRG1, NDRG2, NDUFA12, NDUFA2, NDUFA5, NDUFA7, NDUFA8, NDUFB10, NDUFB4, NDUFB6, NDUFB9, NDUFS6, NDUFS8, NDUFV2, NHERF1, NIBAN2, NIT2, NME1, NME2, NMT1, NNT, NONO, NPC2, NPEPPS, NQO1, NQO2, NSF, NSFL1C, NT5C2, NT5C3A, NUCB1, NUCB2, NUCLEOLIN, NUDT5, NUMA1, OLA1, ORM1, ORM2, OSTF1, OTUB1, OXCT1, OXSR1, P4HB, PA2G4, PABPC1, PADI1, PADI2, PADI4, PAFAH1B1, PAFAH1B2, PAFAH1B3, PAICS, PAK1, PAK2, PAM, PARK7, PCBP1, PCBP2, PCMT1, PCNA, PCYOX1, PDAP1, PDCD5, PDCD6, PDCD6IP, PDIA3, PDIA4, PDIA6, PDLIM1, PDLIM2, PDLIM5, PEBP1, PEPD, PFDN1, PFDN4, PFDN5, PFKL, PFKP, PFN1, PGAM1, PGD, PGK1, PGLS, PGLYRP1, PGM1, PGM2, PGRMC2, PHB1, PHB2, PHGDH, PHPT1, PI3, PICALM, PIGR, PIKFYVE, PIP, PKM, PKP1, PKP3, PLA2G2A, PLBD1, PLCD1, PLEC, PLG, PLIN3, PLP2, PLS3, PLXNB2, PML, PMVK, PNPLA8, PODXL, POF1B, POR, POTEF, PPA1, PPIA, PPIB, PPL, PPP1CA, PPP1CB, PPP1R14B, PPP1R7, PPP2CA, PPP2R1A, PPP2R2A, PPP4R1, PRB3, PRDX1, PRDX2, PRDX3, PRDX4, PRDX5, PRDX6, PRH2, PRKCSH, PRKDC, PROM1, PROS1, PRR27, PRR4, PRSS27, PRSS8, PRTN3, PSAP, PSCA, PSMA1, PSMA2, PSMA3, PSMA4, PSMA5, PSMA6, PSMA7, PSMB1, PSMB5, PSMB6, PSMC1, PSMC2, PSMC3, PSMC6, PSMD1, PSMD11, PSMD2, PSMD3, PSMD4, PSMD6, PSMD7, PSME1, PTBP1, PTGES3, PTGR1, PTMA, PTPN6, PTPRC, PYCARD, PYGB, PYGL, PYM1, QSOX1, RAB10, RAB11A, RAB11FIP1, RAB14, RAB18, RAB1A, RAB1B, RAB25, RAB2A, RAB5A, RAB5B, RAB5C, RAB6A, RAB7A, RAB8A, RAB8B, RAC1, RAC2, RACK1, RAD23B, RALA, RALYL, RAN, RANBP1, RAP1B, RAP2B, RAPSN, RARS1, RASIP1, RBP4, RDX, RELCH, RETN, RHCG, RHOA, RHOG, RNASE2, RNASE3, RNASE4, RNASET2, RND3, RNH1, RNPEP, RPL10A, RPL11, RPL12, RPL13, RPL13A, RPL14, RPL15, RPL17, RPL18, RPL21, RPL22, RPL23, RPL23A, RPL24, RPL26, RPL27, RPL27A, RPL28, RPL29, RPL3, RPL30, RPL31, RPL32, RPL35, RPL36, RPL36A, RPL38, RPL4, RPL5, RPL6, RPL7, RPL7A, RPL8, RPLP0, RPLP1, RPLP2, RPN1, RPS10, RPS11, RPS12, RPS13, RPS14, RPS15, RPS15A, RPS16, RPS17, RPS18, RPS19, RPS2, RPS20, RPS21, RPS23, RPS24, RPS25, RPS26, RPS27, RPS27A, RPS28, RPS3, RPS3A, RPS4X, RPS5, RPS6, RPS7, RPS8, RPS9, RPSA, RPTN, RRBP1, RTCB, RUVBL1, S100A10, S100A11, S100A12, S100A13, S100A14, S100A16, S100A2, S100A4, S100A6, S100A7, S100A8, S100A9, S100P, SAA1, SACK1H, SACM1L, SAMD9, SARS1, SBSN, SCAMP2, SCEL, SCFD1, SCGB3A1, SCP2, SDCBP, SDCBP2, SDHB, SDR16C5, SEC23A, SEC24C, SELENBP1, SEPTIN2, SEPTIN7, SEPTIN8, SERBP1, SERPINA1, SERPINA3, SERPINB1, SERPINB10, SERPINB13, SERPINB2, SERPINB3, SERPINB4, SERPINB5, SERPINB6, SERPINC1, SERPINF1, SERPING1, SFN, SFPQ, SFRP1, SH3BGRL, SH3BGRL2, SH3BGRL3, SH3GL1, SH3GLB2, SHMT1, SIL1, SKP1, SLC25A11, SLC25A3, SLC25A5, SLC25A6, SLC2A1, SLC4A1, SLK, SLPI, SLURP1, SLURP2, SMR3B, SNCA, SND1, SNRPB, SNRPD1, SNRPD2, SNRPD3, SNRPF, SNX1, SNX9, SOD1, SOD2, SOD3, SORD, SPARCL1, SPINK5, SPINK7, SPINT1, SPRR1A, SPRR1B, SPRR2A, SPRR2D, SPRR2F, SPRR3, SPTA1, SPTAN1, SPTB, SPTBN1, SPTBN2, SQOR, SRI, SRM, SRSF1, SRSF3, SRSF7, SSBP1, SSR1, ST13, STAT1, STAU1, STIP1, STK24, STK38L, STK39, STK4, STMN1, STOM, STRAP, STRN, STX7, STXBP2, SUB1, SUGT1, SULT2B1, SUMO3, SUN2, SYK, SYNCRIP, SYPL1, TACSTD2, TAF15, TAGLN2, TALDO1, TARS1, TAX1BP3, TBCA, TCN1, TCP1, TECR, TF, TFF1, TFF3, TGM1, TGM3, THBS1, TIAL1, TIMM13, TIMM9, TIMP1, TJP1, TJP2, TKT, TLN1, TM9SF3, TMED10, TMED9, TMEM109, TMEM165, TMEM40, TMOD3, TMPO, TMPRSS11B, TMPRSS11D, TMPRSS11E, TMSB10, TMSB4X, TMT1A, TMX1, TNPO1, TOLLIP, TOMM70, TOR1AIP1, TP53I3, TPD52, TPD52L1, TPD52L2, TPI1, TPM1, TPM3, TPM4, TPP1, TPPP3, TPT1, TRADD, TREX2, TRIM29, TSG101, TSPO, TST, TSTD1, TTLL12, TTR, TUBA1C, TUBA4A, TUBB, TUBB2A, TUBB4B, TUBB6, TUFM, TWF1, TXN, TXNDC12, TXNDC17, TXNDC5, TXNL1, TYMP, UBA1, UBE2G1, UBE2L3, UBE2N, UBE2V1, UBR4, UGDH, UGGT1, UGP2, UNC13D, UPP1, UQCRB, UQCRC1, UQCRC2, USO1, USP14, USP5, VAMP8, VAPA, VAPB, VASP, VAT1, VCL, VCP, VDAC1, VDAC2, VIM, VNN2, VPS26A, VPS29, VPS35, VPS37B, VPS4B, VSIG10L, VSIG8, VSNL1, VTA1, VTN, VWA5A, WARS1, WDR1, WFDC2, XPNPEP1, XRCC5, XRCC6, YARS1, YBX1, YBX3, YOD1, YWHAB, YWHAE, YWHAG, YWHAQ, YWHAZ, ZG16B, ZNF185, ZYX
